Gene lists read by software from the paper's tables and supplementary files (Rummagene). Names were converted to human gene symbols, whatever the organism studied; row order is not kept.

Genes (8): BMP3, CYP26C1, EMX1, HOXA1, PRKCB, PTGDR, RYR2, ST8SIA1
Column: HEP4-5-1448-s002.docx-0-Unnamed_0; HEP4-5-1448-s001.docx-1-Unnamed_2
Caption: Genome Atlas (accessed September 23, 2020), all nine markers were significantly hypermethylated (Supporting Table **S2**)  Table S2  Click here for additional data file

Genes (13): BMP3, BNIP3, KCNA1, KLF12, MDFI, NDRG4, NTF3, PACSIN3, PTGDR, RYR2, S1PR1, SALL1, ZNF682
Column: HEP4-5-1448-s001.docx-0-Supporting_TABLE_S1_MDM_Validation_Studies_in_CCA_5
Caption: to test only 41 MDMs in independent specimens, which are enumerated in Supporting Table **S1**  Table S1  Click here for additional data file

Genes (12): BMP3, CYP26C1, EMX1, HOXA1, KCNA1, KLF12, NDRG4, NTF3, PTGDR, RYR2, S1PR1, SALL1
Column: HEP4-5-1448-s001.docx-1-Unnamed_0
Caption: to test only 41 MDMs in independent specimens, which are enumerated in Supporting Table **S1**  Table S1  Click here for additional data file

Paper: PMC8369938
